Paper: PMC12580881 (part 5 of 6)
Source: Rummagene, which extracts columns of genes from supplementary tables. Genes are given as human symbols even where the study used another organism, and not in the table's order.

Column: CAS-116-3016-s003.xlsx-GSEA_hemato_stem_gmt-Unnamed_164
Genes (82): FGFRL1 ZFAND5 TLR9 SLC22A6 CACYBP SPACA1 SMARCA1 SLAMF7 PRRC1 SPTBN1 SLC11A2 SGMS2 TJP1 SNRK SLC38A1 NPAS3 SLC2A10 MICU3 PLBD1 RFC5 SMIM14 WWC1 SLC52A2 SLFN12L MTHFD2 SPOP SMOX SLC7A7 HIF1AN TMCO1 SLC26A4 SLC44A2 STARD4 SLC51A SLC2A1 SMARCA5 TDRD9 WDR43 SLC2A3 S100A10 RORC SNX22 SLC22A4 SREK1 SMAD6 SLC4A2 NUTF2 SMUG1 SP110 SRP14 TMTC2 DDA1 SURF2 STX12 UQCRFS1 PLXDC1 STAG2 SLC38A5 STK4 STING1 SLU7 SNRNP200 TRUB2 ST8SIA1 TMEM70 SNX6 ST6GALNAC4 UEVLD FBXW11 SPG7 SQLE SLC18A1 NCK2 HOMER3 SF3A1 JAML SLC25A3 SNX10 SOX15 HSPE1 TJP3 SLC6A12

Column: CAS-116-3016-s003.xlsx-GSEA_hemato_stem_gmt-Unnamed_165
Genes (76): SNX3 SLC30A9 TMEM183A HSPH1 SMR3A SLC6A1 PLXDC1 SLC52A2 WDR77 SRM SLC15A3 STARD4 SMIM8 SLC25A24 FBXW12 PSMD11 SMURF2 SLFN12L SSH3 SLFN14 KCNE3 SLC2A1 TMEM71 PM20D2 RRAS SNCG OTUD4 UNC5C SREBF1 SRP68 SOCS1 TMTC3 SLC6A8 ZFPL1 CAD SMAP1 MTSS1 RHD SPHK1 SLC7A9 TOP2A VTA1 STK35 SLC22A3 SLFN13 SNRPA1 SOCS3 SPAG9 ZNF503 SPIC HPN TWSG1 STRA8 SLC25A6 SLC39A1 STRBP SUSD6 TMED10 SLC2A14 SPPL3 TDRKH DDAH2 S100A13 SLC31A2 SLC5A3 FGL2 SNCAIP SH3GL1 SMPD2 HOXB2 STAT4 NCKAP5 SMN1 STAG2 SULT4A1 NR4A1

Column: CAS-116-3016-s003.xlsx-GSEA_hemato_stem_gmt-Unnamed_166
Genes (81): RHOQ TAC3 SPDL1 SPINT1 ST13 TMEM263 CALM1 TEX47 SPSB1 SMARCD1 TOM1L1 TMPO SMS SPINK2 WLS WDR83 FIGNL1 DDR1 P4HA1 ZFYVE26 SRSF6 SLC25A48 SNX17 SLC16A1 NDRG1 SRPK1 SLC35B1 SNAP25 SLFN5 SNRPA1 PNP IDI1 STK39 KDM4A SLC6A9 SLC35C1 TNF SPPL2A PPM1L FCHSD2 SLFN12L SPTSSA SLC37A1 PSME4 ST7 SLC6A12 SOX13 SNX32 TACR2 SMPDL3B SNTB2 MXD1 ZNF518B TPX2 SMAD4 SNRNP25 SPRED2 TMEM121 USP2 SCAPER NUSAP1 SPNS3 SLMAP SLC8A1 USP24 TAF1A SQOR SV2A HP STMN1 SMPDL3A S100A4 SLC39A6 HROB TAP1 SLC5A4 SOX6 SPATA6L SLC25A27 STX1A STK38

Column: CAS-116-3016-s003.xlsx-GSEA_hemato_stem_gmt-Unnamed_167
Genes (79): PPBP P4HA2 SMPD2 SCARF1 HPGD TAF1C SUCLA2 SLC9A1 ST6GAL1 MXI1 VANGL2 STX5 SNX14 TRIM34 TLR3 SREBF1 HSF2BP ST3GAL1 IGFBP4 TOB2 SLC25A30 ZNF593 SLC6A8 SLC48A1 PPP2R5B SPATA1 SPRY1 XKRX TMPO SPDYE18 NDRG2 SPPL2B TRIP6 TANC2 SNRPA SLC31A1 WRAP73 SOX8 SMAD6 TBC1D14 SLC35D2 S100A6 SPX SYT11 TMEM127 SQLE TEX19 MLLT3 TOB1 SNX10 SOCS5 SNTB1 SMAP2 SNX19 SYNJ2 SRI ONECUT2 UTP20 SUCO SNF8 SOCS1 STOX1 DDX52 SNRK FGD5 PTGER4 SRGAP2 FNDC3B SNRPD2 SLC26A3 SLC9A7 KIAA0825 SLC4A3 SLU7 SYN2 CALU STAB1 SPSB2 RNASEH2B

Column: CAS-116-3016-s003.xlsx-GSEA_hemato_stem_gmt-Unnamed_168
Genes (78): SMARCA5 STARD7 TEC TMT1A SLC46A2 TBC1D2B SNRNP48 KLHDC1 SMAD6 TCF7 TMEM179B SSTR3 SLC35B1 SYCP1 STX11 SLC6A12 SPAG7 SYT11 NAAA SRPK2 DDX56 TFF2 SMPD2 STK32B HSPA1A TBC1D23 STK10 HPS3 SPMAP2 SSMEM1 TAMALIN NES ST6GAL1 VPS45 SLCO3A1 SYNJ2 SMAP2 SPHK1 ZBTB20 SPRR2F SRRT FNIP1 TAGAP SSX2IP SNPH PAK2 SPSB3 PTGS2 TRIM36 SNX1 TRIP13 SNX5 OR2F2 YPEL3 TXNDC9 SAMHD1 STMN1 ROM1 SRSF3 SPI1 SMIM20 TMEM131 SS18 PRF1 SNRNP25 TOMM40L SURF1 VCAN PTK2 MMP28 CAMLG SSR2 STMN3 SCP2D1 ZNF616 SNX12 SNX4 FGF10

Column: CAS-116-3016-s003.xlsx-GSEA_hemato_stem_gmt-Unnamed_169
Genes (80): SNX18 SETBP1 HPSE NFATC1 SMTN STX1A TBC1D7 MPL SNTA1 ST6GALNAC4 TXNRD1 TBL1X STK38L TMEM35B ST8SIA1 SLC6A2 TPD52 SLC7A13 STOML1 TBXA2R WDR59 PRKCA ORC1 ZEB1 SNRNP35 SSPN SP110 SNX2 SRPRA CANX SNAPC2 SOCS3 FGF18 SPRYD7 PXMP2 HSPA9 TDRP PTX3 SPINT2 SS18L1 TAPBP TGFBI SEMA4A FTH1 TCF12 SNX6 SRSF6 DESI1 SUV39H1 ST7L SPC25 TMEM14C TRIM46 STK10 THOC6 TIPE2 STRA8 SRXN1 ZNRF1 TTC7B SMS IL1RAP SNRNP40 SPECC1 SPG11 SS18 RRM1 STARD8 STOML2 SLC9A3 TAMALIN STX6 ZNF724 TAF15 PCM1 VCP STT3B SSRP1 KMT2C NAT9

Column: CAS-116-3016-s003.xlsx-GSEA_hemato_stem_gmt-Unnamed_170
Genes (76): STAT5B STOX1 ST6GAL1 OSGIN2 SRM HSD11B1 SUN1 SEMA4F STAT3 SOD3 TAF6 SLC7A2 SOCS2 STARD10 STX5 TESK1 WDR82 TBC1D31 TNFRSF13B STK10 SRSF1 SPTLC1 IL3RA SRP54 SYCE2 TMEM82 TCF25 PSAP TBC1D4 SPTAN1 SUSD3 SNX14 SHROOM3 UBE2T TRPM4 RAB3IL1 SYK SPDL1 SURF2 TXN SNRPA SSX2IP NHSL2 STAP1 SLPI CAPN15 STX1A TIMM10B SNX29 TMEM176A TBCE SSR2 TADA1 RAB11FIP1 ZFAND1 TRIM28 TBKBP1 ICE2 ZSWIM6 SSRP1 NIBAN1 SOCS1 STAC2 TEFM SNRPD2 S100A10 FTSJ1 SSH1 PDPK1 ST3GAL5 SPATS2L TIGAR SOX13 DGKA TBL1XR1 KRABD4

Column: CAS-116-3016-s003.xlsx-GSEA_hemato_stem_gmt-Unnamed_171
Genes (78): SUZ12 TBXAS1 ZMYND11 UBE2J1 TBC1D10B S100A4 SOS1 SRSF7 ST6GALNAC4 ZBTB37 UMPS SLITRK6 NID2 HSD17B1 SKI TBC1D1 TARS2 STAT4 FASTKD4 RADX STK17B SRP68 P2RX5 CAPN7 SUN2 SNX2 MRPS27 SERPINB6 TCF4 FUT4 TACR1 TK2 ST8SIA2 SUGP1 TFG SWAP70 TLE2 RAB5C TBL1XR1 NINL SOD2 STON1 ST6GAL1 SUPT6H THAP11 STARD3NL SMIM3 STRN3 TIMP1 SPINK4 INSIG1 SNRPF STT3B SYVN1 ST3GAL5 DHX9 TCN2 TCEAL1 SOX5 IDH2 SYNGR4 TM6SF1 SNX1 UBL3 TMEM176B PTGDR SQLE KRCC1 SYNJ1 FKBP1A TTC21B YRDC PEX11A TOB1 SPTSSA SULT2B1 SPON2 TMLHE

Column: CAS-116-3016-s003.xlsx-GSEA_hemato_stem_gmt-Unnamed_172
Genes (78): RASSF4 TDO2 SOX5 TAF8 SPPL3 SMAD6 SORL1 SURF6 TMPRSS3 HVCN1 STX16 TBC1D22A STX12 VCL TCEAL9 SPP1 CAPNS1 VSTM2A TFIP11 SNX6 SYPL1 G6PD TCEAL8 PF4 TNFAIP3 SYCE2 TMEM229B SQSTM1 TIPARP DICER1 TEDC1 ZC3H12D SUCLG1 NIPA2 STOML2 TAPBP RANBP17 STK39 FKBP3 SYTL2 ZXDC TLX3 S100A6 SYNJ1 SMOX TNFRSF13B SSC4D SLC12A2 IPO11 PVRIG SUPT16H SOD1 STAT1 SPAG4 TLK2 NOTCH4 ST18 TBX3 IFTAP STAG2 STARD7 TOMM22 UPP1 TAF1B TBCE TCTN2 TLN1 ZHX2 TCF25 TAF13 MSH5 TALDO1 TTLL4 STK11IP LAMP1 PALB2 SOX6 SERPINB9

Column: CAS-116-3016-s003.xlsx-GSEA_hemato_stem_gmt-Unnamed_173
Genes (71): PYHIN1 TGDS FLNB TMEM248 TMC8 MSI2 SKAP2 ICA1 STX1A SYNJ2 SUGP1 THRAP3 SOAT1 TEF SYNCRIP TNFSF11 IL36B CAPRIN1 RCC1 STK26 STAT3 SPINT1 SYNE2 ZFP3 GAK SPECC1L PF4V1 TBC1D8 TMC6 WDR26 SYTL2 NOVA1 TBCEL SLC16A9 ISYNA1 TAMALIN STAT4 TRIM63 STEAP1 ST3GAL5 LDAF1 SRP14 TAPBPL SQLE SYT1 STAC SPRY4 SUGT1 PASK TCEAL9 URI1 REC8 UPRT NOCT TBXT TGOLN2 SPP1 WEE1 TDP2 SYPL1 SPC25 DLG3 TNFAIP8 TLK2 TECTA SCPEP1 TRMT2B SMARCA1 TMEM132A TIRAP TCF25

Column: CAS-116-3016-s003.xlsx-GSEA_hemato_stem_gmt-Unnamed_174
Genes (73): TAPBP ID1 TLE3 LETMD1 STK3 SPRYD7 XDH MSRB3 TGIF1 SSX2IP SLC6A15 STK38L YPEL2 TEK ILF3 ITGA4 ZMYND8 TMOD1 FLT3 STAT5A TCF25 TERF2IP THOC7 SRPK2 USP19 NR3C1 SYNGR2 SLC25A53 PGGT1B TMEM163 TMED4 USP10 TBCEL QPCT TERF1 TAX1BP1 TEX36 TMEM184C TCOF1 SERINC3 PCLAF TMEM161A NPR2 CAPZA2 SUSD6 TNFSF10 SUMO3 TEX11 TACC3 TOX2 SOAT2 SYNGR1 SRP9 DLX3 TRIR STK39 STOML2 SNAI1 STAB2 STAT1 ZRANB2 STRBP TECPR2 SQSTM1 RGS1 TIMP2 RECQL4 STAM SYT1 TMEM176B TSC22D3 TASOR GAL3ST2

Column: CAS-116-3016-s003.xlsx-GSEA_hemato_stem_gmt-Unnamed_175
Genes (72): TAGLN2 TENM4 SYP TP53I11 TRPT1 RASGRF2 YBX3 STARD4 UVRAG TDRP SNRNP40 SLC35E4 SPHK2 SERPINB6 TMEM41B YWHAB GALNT10 PGM3 TNFSF14 THBS1 TPPP CAPZB TMEM44 TEDC1 TMCO6 IDH1 TEKT2 STARD7 STX7 TSGA10 TM2D2 TMEM190 TCF7 NPR3 ITGA5 TEX9 TFAP2D NUDT4 MYB USP9X THAP2 IMPA2 LHFPL2 STXBP3 STX2 TRIM61 SUCLG1 STX12 STK40 TAB2 RETNLB TNIP1 SUCNR1 ZZZ3 TBC1D8 TDP2 PILRA TBX21 SYNE2 STRAP ST3GAL5 SLC9B2 TGFBR2 SNX24 TMED4 FNBP1L SRPK2 DNAJB2 TIMM50 ST3GAL4 TAX1BP3 RGS2

Column: CAS-116-3016-s003.xlsx-GSEA_hemato_stem_gmt-Unnamed_176
Genes (73): TSPAN2 TCF19 GAREM1 TUBA1A LIG4 TERB2 VAPB TBX21 RASGRP1 TMEM167A ITGB5 TPST2 PKP4 SUSD6 SYT3 SPRY2 TGFBR2 CASP10 RFESD TNNC2 TMIE TM2D3 TMEM132C TAB3 SUMF1 TENM1 SERPINB9 TTC4 TDRP TBC1D8B ST3GAL5 TNFAIP2 TFAP2A TRIM9 UTP20 TPP1 TMEM37 TAF6 SLC66A3 STAM TALDO1 SYN1 TDRD7 RHAG SWAP70 PLAA SNRPN SUCLG2 MYCT1 ZBTB32 TNRC6C SLTM STC1 FNBP4 TRAF1 STAT3 ZBP1 NXPE2 TMEM107 TMEM243 SSBP4 IGLL1 TMEM80 ING5 TEC THEMIS2 TEFM TESC NRBP2 STOML2 TGIF1 SUGP1 DNAJC7

Column: CAS-116-3016-s003.xlsx-GSEA_hemato_stem_gmt-Unnamed_177
Genes (75): SOX5 RGS7BP STAP1 TBC1D1 TPI1 FOXB1 TALDO1 LIMA1 UBC JADE2 TNC TBL1XR1 TSPAN13 TRIM5 STK17B PLK1 TACC3 RHOBTB3 TPM2 IGSF6 SUN2 TAMALIN PLAG1 SMYD1 TEAD4 SMIM17 TEC TACC2 UTP4 MYO18A TRAK1 RBP7 NUDT14 ZEB2 TBC1D10B TNFRSF1A GATC ZC2HC1A TAP1 THAP4 VGLL4 CASP3 TMEM8B STAC FYRD1 DNASE1 THAP2 TGFA TNFRSF13B TRAF3IP2 STIL TMLHE TSPAN7 TASOR SRGN STMP1 TGFBR2 TPD52L1 TGM5 TP53INP1 TTC9C TNFRSF14 TFE3 SYNE2 TMEM258 IP6K2 TIPIN TIMM9 TMEM221 THAP1 TEX264 SH3BGRL TEX47 OTUB2 TMA16

Column: CAS-116-3016-s003.xlsx-GSEA_hemato_stem_gmt-Unnamed_178
Genes (72): TSPAN6 SNX10 DNMT3A TERF2 TMCC3 THBS2 TEN1 TPRG1L OTUD5 TMEM38B TUBB4B TMIGD3 THRAP3 SYTL2 TRAF5 TCF7 GBE1 TIE1 ULK2 WBP1 TK2 CASP6 RHOQ STK17B WDR43 FSTL5 POLA2 TK1 TSPAN5 PLAUR TRIM68 SVIL TIAM1 TPP2 TOPBP1 TACC3 TPX2 THOP1 MYO5C TBC1D14 TMCC2 TPM4 TTC21B TMEM126A JPT2 TMUB2 TNFSF9 TFRC TIMM50 TIPRL SVBP TBC1D13 TKT RCAN3 TOR1AIP1 TEX15 TNFRSF11A IRX2 SPATA18 SMYD3 TNFRSF21 SKAP2 TBCA TFAP2E TIFAB TDRD12 IKBKE STK24 TBC1D19 RHAG STAT3 NXF3

Column: CAS-116-3016-s003.xlsx-GSEA_hemato_stem_gmt-Unnamed_179
Genes (72): TIPE1 SNX10 TRMT1 MZB1 TMEM245 GDA TEX30 WDR55 TCF20 STAT5A VIM TMEM131L WDR26 TMEM14C TMEM184B TLX3 FUT8 WDR82 TULP2 TRAF7 TPGS2 TLK2 TNIP1 TCN2 CASP8 KCNN4 TXNIP TMEM230 TBC1D23 TNFSF18 SPATA7 TRABD TIAM2 IL21R TRAPPC2 SYNE1 TLR2 TIPARP TACC2 TANC2 RHD USP34 P2RY13 TREML1 TALDO1 TLCD2 TLR3 TGFBI TMEM42 RGCC KCNK12 TMEM127 RNASE1 TKTL1 POLM TRMO SYPL2 TKT TFRC SOAT2 TIMM22 SPP1 SYNE3 TIGAR TOR1AIP2 NYNRIN PLG TMEM168 TPMT TTPA TK2 DNTT

Column: CAS-116-3016-s003.xlsx-GSEA_hemato_stem_gmt-Unnamed_180
Genes (70): WFIKKN2 CASP8AP2 TMEM14C TIMM8B SRPK3 KIF21B TLN1 TMBIM1 TXK ZBTB33 TRIM8 PAQR9 TFPT TMEM223 TIMM10B TYW3 KCTD18 TESK1 TSEN34 FZD6 USP38 TTC5 ROM1 TMEM70 RGS1 TPPP3 TMEM245 YBX3 TGFBR1 TMEM167B TRIM28 TFEB SPRR1A IL5RA RLIG1 TRABD TSPAN14 TOX LPAR2 OASL XPO1 STAT5B UBALD2 PPP1R12B TRIM25 TBCD TARP TMEM87A TIMM10 TRH TM4SF5 TIMM8A SYT3 TNFSF8 GDF3 NAP1L3 TOR3A TPM3 TIMM21 TNFRSF17 TMCO1 TLE5 TCP10L DUS1L TMEM176A TRIM59 SOCS2 PLPP3 TAB2 TMEM119

Column: CAS-116-3016-s003.xlsx-GSEA_hemato_stem_gmt-Unnamed_181
Genes (68): THADA TCAP TM4SF5 RGS18 FZD8 UBD KIF22 TMEM186 UBE2B LRMDA UACA TNFSF14 TPST2 CDC50B ZBTB32 TMEM128 TRAK1 PC TGFBR1 TIMP2 TRAPPC6B TARDBP STOX2 IRF6 TPR VAMP2 TIMM22 TSPAN32 TMEM131 TMEM50B TIPIN PMP2 TRIM2 TTC24 TRPC4AP XPOT SRGAP1 STARD10 TMF1 THAP12 TCF7 DVL2 GDI2 PRDM1 RNF128 UGDH TLR9 TBCD RPL23 NASP KDM2B TMEM176B TRMT1 TXNL1 TMEM184B TENM1 TM9SF1 TRMT2B ZDHHC2 TIMP1 TPST1 SOS2 TNFRSF1B TUBGCP5 TSC22D1 TSR1 CAST TOMM7

Column: CAS-116-3016-s003.xlsx-GSEA_hemato_stem_gmt-Unnamed_182
Genes (72): TPP2 TIMM9 TNFRSF21 TMEM38B TNFSF11 TOR3A TRAF1 TMEM109 TFB1M TMA7 TRPV4 TRIM48 SRGAP3 TTC27 TOMM7 TOP3B TSC22D3 TSGA10 UBC TTC14 TRIM6 TMEM97 GABPA TMA16 UAP1L1 TOE1 TMEM143 TMEM51 ZEB2 TMEM40 STMN1 TMCC2 ITIH5 LRRC37A TRAF6 PRKG2 NDN SSX2IP GET3 KIF21A TNNT1 TINF2 ONECUT2 CBFB RTP1 TLX3 TF PGLYRP1 TRIM34 SYCP1 TUBAL3 TSPAN6 RUNX1 UGGT2 TMEM178A RHAG UBE2J2 TPRG1L POLD4 TMEM128 TFF1 UBE2B TSEN34 THAP12 UBXN4 XRCC5 TCL1A DYNC1H1 KIF23 VLDLR TNFRSF13B TGM2

Column: CAS-116-3016-s003.xlsx-GSEA_hemato_stem_gmt-Unnamed_183
Genes (70): TUSC2 LRRC37A2 TM2D3 EBF3 TP53INP1 TGFBI TRMT44 TRIM60 TRPM6 TNNT2 UNC5CL KLHDC9 TMPO ITM2A THOC6 TJP2 TTC27 RYK SYT6 UCHL1 TMEM184B TRA2B UBE2I TTK NEGR1 TMEM158 TMEM205 TMEM68 UBE2W TMEM100 YAP1 GABRB2 UBASH3B ULBP1 PI4K2B TOR3A TOP1 TMEM243 TECTA TGDS TRAF3 TOP2A ZFAND2A POU2F1 KLHDC2 TRPV6 TRAFD1 ST3GAL4 GGA2 PRMT7 CBX1 TMEM229B TLE3 UBXN1 TOX TNIP2 SBSPON TMPRSS11A TSG101 TNIP1 TREM2 TMX4 TLE5 VPS37A TTC9C OSMR SYPL1 RHD TSPAN13 ST8SIA4

Column: CAS-116-3016-s003.xlsx-GSEA_hemato_stem_gmt-Unnamed_184
Genes (70): TRIM8 PICALM PRTN3 TUBGCP4 GGNBP2 ST3GAL6 TMED3 TTC3 CBX3 TOP2A TSPAN15 TMX1 TNFRSF1A WNT6 TWF2 ECHS1 TMCC2 RORA TM9SF2 TLE3 TRPA1 YES1 TOMM40L TLK2 TNRC6A TOR2A TP53BP1 TRAF6 TMEM151A UFL1 TRIM25 UPF3B TRIR THOC7 TACC3 GADD45B KLHDC3 UCHL3 TIMP1 TTK TMEM267 SYTL3 UEVLD TUT1 ZFAND5 PPBP TMEM9 TSPAN12 NKAIN2 S100A8 TNFAIP3 SEC23IP TPGS2 TSPO STARD6 TTLL3 KLHL5 TNNC1 TNFRSF1B OXR1 TRADD TRIM14 ITPKB TENT5A TPGS1 UNC5A TGIF1 USP18 TRIAP1 UBL3

Column: CAS-116-3016-s003.xlsx-GSEA_hemato_stem_gmt-Unnamed_185
Genes (69): VCL TSPAN32 SEPTIN8 TRPC1 STX1B TRAPPC1 KALRN PALM2AKAP2 TUBGCP5 TRIM21 TLR6 TMED10 ULK1 PRUNE1 TOPBP1 LTA4H TNRC18 TET1 TYRO3 TMEM106B TNNC1 TSG101 TSEN15 TSC22D1 TUBA1A WWC2 TRIM32 UGT2A3 TSHZ2 TNS2 TVP23B STARD10 TRIM28 KRTAP1-3 CCDC6 TMLHE S100A9 NKX2-3 YWHAB GHITM ECI1 TRPC4AP TMEM201 TUBB3 RTN1 TRAPPC2L USP20 USP30 TSPYL2 PPP4R3A TRPS1 PIGQ TBL2 TMEM229B USP2 UBXN8 TPST2 TPRKB KNL1 UFSP2 TLE4 UBASH3B TMEM14C THY1 TNKS2 TEKT1 GALNT11 TXK TNFRSF1A

Column: CAS-116-3016-s003.xlsx-GSEA_hemato_stem_gmt-Unnamed_186
Genes (69): YWHAH TP53INP2 SAMD11 PTGER3 TRAPPC13 TNFSF11 UBLCP1 LY86 TMEM158 TEX36 GIN1 TNPO1 TUBB4B TCF19 VPS33A TRAPPC14 TSPAN18 TSPAN13 VWA5A TRIB3 TRIM47 TRIM37 TNIP1 TLL1 SERPINB2 TTK TRIM34 TMEFF2 TWSG1 URI1 UQCR11 UBL5 USP47 EDN1 S100A12 TTC17 TYSND1 PIK3CB SYN2 TMEM167A KYAT3 TWIST2 ZBTB20 IFT54 VBP1 ULK1 TRPV2 PAPPA CCNG1 NME1 UCKL1 KNOP1 PRRC2C TRIP11 STX7 UFD1 TRMT5 UBA7 TM2D2 TMEM126A TRMT9B ULK2 USP20 TXNRD1 TMEM171 KCNIP3 GARIN5A TREX1 USP9X

Column: CAS-116-3016-s003.xlsx-GSEA_hemato_stem_gmt-Unnamed_187
Genes (67): S100A8 UGP2 TRPV1 TK1 TXNIP TRIM44 PSG1 USP25 TRAPPC6B L3MBTL3 UBE3A SF3A3 TMEM204 PAX9 UTF1 UTRN ULK3 TSHR TWF2 TRPS1 VASH1 SCRN3 ZBTB37 VRK1 USP18 TPM3 TSPAN32 TRDMT1 TRAPPC2 UPF2 WNT11 UBALD2 TSPAN5 TXNRD1 GLRX TMEM116 UROD TTC3 VMA12 TUBB RAD51 UQCRC2 GATA2 UQCC5 TUBA1A TNNT2 SYNPO TRPV2 TNFAIP8 TRPC3 TTYH1 EDN3 CCNH TLL1 KNSTRN TOB2 TXNRD2 KLF8 PITHD1 VILL TMEFF2 TMEM150A TNRC18 ZC3H14 UBA5 UGGT1 NPR3

Column: CAS-116-3016-s003.xlsx-GSEA_hemato_stem_gmt-Unnamed_188
Genes (69): TSR3 UBE2K URM1 NREP TRAF1 VNN1 LACC1 VKORC1 TKTL1 TRAT1 TPSB2 TIPE3 TSPAN6 VPS11 TXNRD1 UBR4 ZCCHC10 UBAC1 TNFRSF1A LBP TTC4 TOM1L1 PBXIP1 GMCL1 TMEM243 ULK2 TUBA1B REST TRIM37 SEC14L2 TMEM214 CCNI TULP2 TRPT1 MANBA TCF7L1 VPS13A ZC2HC1A TNFSF10 TP53RK XAF1 S100A9 TWF2 TP63 VAMP2 VASP PLA2G2F UBXN6 TSPAN14 VASH2 TTC3 EFHD1 ULBP2 TRMT61A TSC22D1 VWF KLHL5 UBE2F USP7 UBE2S VRK2 UBXN4 UMODL1 GBP4 TRIM33 UHRF1 SF3B1 VSIG10 PTAFR

Column: CAS-116-3016-s003.xlsx-GSEA_hemato_stem_gmt-Unnamed_189
Genes (69): UBE2Z TTC7B TNFRSF4 TMEM14C VAV1 TTC3 USP29 UEVLD LAS1L KLKB1 VCL VWA7 TXNRD2 PLBD1 UQCR10 TSC22D4 TSR1 UNKL TSPAN2 U2AF1 WDR13 LCLAT1 TUSC3 TMEM248 TRIO ZC3H12C UBL3 RLIG1 PTPN22 UBE2G1 USO1 TSPAN5 WASF3 TMT1A TUBA1C TSEN15 VPS26C TPRKB PCDHB15 TRPC4AP NRIP1 TTLL12 ZFX SEMA6A UNC45A TPST1 TNNC1 EIF2AK3 TRIM52 TUBA1A SGK1 TRIM36 TMEM141 MAP4K1 VENTX URM1 VIM TIE1 TTL GMIP CCT2 TOMM20 S1PR5 XIRP1 ZDHHC17 UBXN8 GCAT VPS26B USP46

Column: CAS-116-3016-s003.xlsx-GSEA_hemato_stem_gmt-Unnamed_190
Genes (68): SAMD3 TWF2 PTPRB TRMT61A ZFAND1 CCT3 TRDMT1 TINF2 WARS2 USP22 SIK3 WDR46 VPS16 LCORL WDR43 VKORC1 UBL3 TUBB2A TUSC1 VPS37C TUBA1B VPS37B UBL5 URI1 TRAP1 UHRF1 TUBD1 ZNF683 TRIM63 UBAP2L UTP20 PLCB1 TSHZ1 SEPTIN4 TRNAU1AP RNASE2 GMPS WFDC1 ZCCHC7 VPS39 UXT NT5DC2 TTC39B TNFAIP8 TMEM37 WDR70 UPK1B VPS54 PDE1A KLRB1 UGCG UQCC2 EIF2S2 TP53INP2 ZMAT3 GEMIN5 VCL LBR UPF2 WDR62 UBE2W UNC119 TSPAN13 MCMDC2 TUBB3 TSPAN14 UGGT2 TUBB4B

Column: CAS-116-3016-s003.xlsx-GSEA_hemato_stem_gmt-Unnamed_191
Genes (69): UBC UTP15 WDR75 TUBG1 LDLRAD3 YPEL3 USP9X WDR90 TMEM144 CCT6A EIF3B WSB1 WNT2 USP13 TTC23L VRK2 TNFRSF11A TRAF1 MCOLN2 GIMAP5 PTPRCAP ULK1 TUT7 TXN RRAD VPS54 PPBP UAP1L1 XPO4 TUFT1 TRIM54 VKORC1 WDR45 LDLR TUBA1C UCKL1 URB2 TXK OBSL1 ZFP28 KRT18 UBP1 UNC13B USP25 XYLT2 TSPAN9 TTC39B TNFRSF9 TNFRSF1B WASF3 TPCN2 GNA15 ZC3H6 UBE2B TUSC3 SKP2 ZDBF2 ZMYM4 SAMHD1 UROD UBE2C UQCR11 TTC7B UVRAG WDR36 VWA3A UBQLN1 SEPTIN8 PDE1B

Column: CAS-116-3016-s003.xlsx-GSEA_hemato_stem_gmt-Unnamed_192
Genes (69): CCT8 SESN2 TTLL11 ZDHHC15 UGCG XRCC5 XCL1 SECTM1 SLC12A2 ULK1 PAICS VPS28 WDR47 TXK VMP1 TNFRSF8 WDR86 XPC WSB2 WEE1 LGALS12 UBE2E2 GIMAP6 WDR83OS XIAP VCAM1 TSPO ZBTB16 UQCC2 LMF1 UBA7 TRAF1 UTP25 RRM2 ZFPM1 MEFV GPC1 TPD52 PTPRO ZFYVE1 PDE4D TYMS USP3 UBE2N USP18 VIM TXN UCN2 VPS16 UBE2E1 TSC22D1 WASL ZBTB2 ZMYND8 KRT7 TRIB1 TTC29 PPOX TOP2A TUBB VIL1 EIF5B USE1 TYR UBE2Z UNC50 ZNF213 UEVLD TNFSF11

Column: CAS-116-3016-s003.xlsx-GSEA_hemato_stem_gmt-Unnamed_193
Genes (69): KRT80 ZFYVE27 XRCC2 ZEB1 XRCC6 YBX2 TRAF3IP2 TNS1 UCHL1 UBE2F VPS36 ELOVL2 USP24 SLC7A1 VKORC1 UGT2B17 RAB3GAP2 ZNF185 TPST1 UQCR10 TWF1 XYLT2 PAIP1 UBL4B TYROBP XBP1 VMP1 SH2D4A LMO2 VCAN GPN2 VIPAS39 UBALD2 VBP1 USP48 UGT2B4 WNT5B TRIB3 VIPR2 ZRSR2 TUBB3 VTCN1 ZBTB43 TPSB2 CD2AP WARS2 XPC YPEL2 TPI1 WFS1 SLC68A1 UTRN ZNF281 WDR81 UNC119 WDR43 TSPAN3 ZFHX3 XRCC5 SELENBP1 UBTD1 UFSP2 PPP3R1 GJA1 LPAR6 VAMP1 PDGFRA S100A12 UNC93B1

Column: CAS-116-3016-s003.xlsx-GSEA_hemato_stem_gmt-Unnamed_194
Genes (67): VXN ZXDB TTK TSPAN4 VWA3A YBX1 TSR2 VPREB3 VCL VPS33B WBP11 VAPB VDAC1 UBLCP1 UTP4 UGT2B10 YTHDC1 PDGFRB MGAT4A TRIM46 SERPINA1 WBP1L GLIS2 YTHDC2 SLCO2B1 ZBTB44 CD36 PRC1 UNC13C TWSG1 ZBTB18 LRP12 PAM TRAF1 WWP1 ZMYND19 YES1 USO1 UBE2N ZBP1 UBE2K UQCR11 YIPF4 ULK2 ZFP82 WDR46 ULK1 GPR101 S100A8 UFSP2 UNC50 RABGAP1 YPEL5 WDR3 ZFP36L1 SH3TC2 TRIM25 VRK1 ZFAND2A LAPTM5 LPCAT1 VEGFA EML5 ZYX ZNF639 VMP1 YPEL3

Column: CAS-116-3016-s003.xlsx-GSEA_hemato_stem_gmt-Unnamed_195
Genes (65): YPEL1 RASGRP3 UQCRH ZFPM1 SHISA9 PDK4 ZFAND2A UBA2 WARS1 WDR45B UQCC2 ZFP1 WARS2 ZNF14 TUSC2 ZBED4 VTA1 WDR55 VPS35 TRIM58 MGST1 WDR26 ZBTB32 S100A9 SERPINB2 ZBTB20 WDR74 UTP25 YPEL2 LRP8 GPR135 TSBP1 VRK1 ZFP36L2 WDR47 PRPF18 ZNF324 TSPO WASHC3 UNK ZBBX USP1 ZNF644 LRRC34 CD46 PDE1A ZFAND5 SMC3 ENC1 LBP VPS37B TXN ZBTB24 ZEB1 VPS39 UPB1 XRCC2 USP15 UHMK1 UBE2T VAMP8 WSB2 WDFY2 UNC13B VPS41

Column: CAS-116-3016-s003.xlsx-GSEA_hemato_stem_gmt-Unnamed_196
Genes (65): WDR55 YBX3 UBE2D2 WDR6 XKR5 ZBTB18 RBM25 ZBTB8A VASH2 ZBTB16 LCP1 WNT9B PDGFC S100P ZDHHC17 WASF2 WDR20 URM1 UROS VCAN MR1 ZIC3 WDR45B LY6E ZNF22 LRRC59 TTLL7 ZFP2 VPS29 UCHL5 ENG PTDSS2 ZMAT3 TUBB6 ZFHX4 ZNF708 WDHD1 GMPPB TSC22D2 CD47 SLC11A2 ZEB2 SOD2 ZBP1 PDLIM4 WNT11 USP22 ZNF654 VAT1 TXNDC5 ZEB1 ZKSCAN5 GPR160 YPEL3 UQCRFS1 TYMS ZFPM2 VRK3 VEGFB USP47 ZC3H8 WDR75 YWHAG SGK1 UQCRQ

Column: CAS-116-3016-s003.xlsx-GSEA_hemato_stem_gmt-Unnamed_197
Genes (66): VWA7 ZNF408 VIM LYAR WEE1 ZFX ZBED2 UBE4B ZDHHC12 ZMAT1 VOPP1 SLC12A4 UBE2T ZDHHC16 RAB11FIP4 GPHRA VPS13C VMP1 TUBA3C ENPEP VCAN YWHAH ZZZ3 WDR83OS SGSH PDZD2 ZFTRAF1 LSM11 ZNF292 VIRMA CD55 USP30 ZFP1 ZMYM4 ZFP41 ZNF23 TTLL7 MS4A7 WSB2 SPA17 XKR5 UCK2 LDHB XPC XPO7 SAC3D1 ZCRB1 ZNF148 ZNF219 UBXN2A ZFAND6 RECK USP34 UNC119B ZBTB2 ZNF205 ZFP82 WWOX WNK1 ZBTB8A VWA1 ZFP36 ZBTB45 ZC3H12C PEAR1 ZC3H12A

Column: CAS-116-3016-s003.xlsx-GSEA_hemato_stem_gmt-Unnamed_198
Genes (61): XPO6 RAB24 YAF2 ZNF205 ZFP90 ZNF516 VAMP1 RGS10 SAMHD1 ZBTB22 GSR ZFAND4 VIPAS39 VRK3 XRCC6 CD59 ZMYM2 ZNF653 SLC22A23 UBL3 ZNF264 VNN1 ZNF688 ZFPL1 ERO1A LDHC ZFAND5 UCMA GNAZ SPRY2 WNT1 ZC3H12C TWIST2 VPS33B WDR20 XPO5 ZNF234 ZMYM1 VKORC1 ZKSCAN5 UCK2 ZNF334 LUC7L SH2D1B MTHFD2 VPS25 ZFYVE1 ZFP36L2 PGBD1 YTHDC1 YWHAH PHOSPHO1 YBX3 ZNF362 TUBB2B ZNHIT6 ZNF281 ZMYND12 VPS45 ZKSCAN3 MAD2L1

Column: CAS-116-3016-s003.xlsx-GSEA_hemato_stem_gmt-Unnamed_199
Genes (59): WNT5B TULP3 ZNF207 WDR46 ZDHHC20 ZNF703 ESR1 ZFAND5 ZNF821 GTSF1 ZNF474 UFSP2 ZNF106 ZNF260 ZCCHC2 LDLRAD3 LXN ZNF571 MYO15B PLAGL1 SCNN1A XRCC6 MAF1 WEE1 VMP1 YARS2 ZCRB1 ZBTB7A GOPC ZSCAN21 RAB43 RIOK3 WNT16 ZBTB48 PHACTR1 ZNF281 UNC119 SLC25A51 ZFP36 ZKSCAN8 ZNF764 ZMPSTE24 ZNF362 CD63 ZKSCAN3 SLC14A1 ZNF341 ZNF710 ZNF598 VSX2 UTP20 VPS54 ZNF740 VCAN ZC3HC1 ZMYM2 SPSB1 XCL1 ZNF579

Column: CAS-116-3016-s003.xlsx-GSEA_hemato_stem_gmt-Unnamed_200
Genes (59): ZFP90 RLF ZNF250 WNT10B XDH SLC29A1 UTRN ZFAND5 XBP1 ZIK1 ZDHHC14 ZNF124 ZNF341 YPEL3 ZFP1 ZNF688 GPN1 LGR5 LYPLAL1 ZNF627 ZNF827 ZFAND2B ZNF32 MYO18A SLC25A37 ZNF808 ZNF574 ZNF410 ZMYM5 ZNF622 ZFP36 ZNF362 PLEKHA2 H1-5 ZNF777 ZC3H6 CD7 ZNF830 VCL SECTM1 ZNF277 YEATS4 ZFP36L1 ZNF600 ZNF281 ZFP2 ZNF354B ZNF274 PKD2 SRRM1 MASTL ZNF296 UBAC1 ZNRF1 ZNF658 RAB6A ZNF652 ESRRA ZNF692

Column: CAS-116-3016-s003.xlsx-GSEA_hemato_stem_gmt-Unnamed_201
Genes (48): ZW10 ETF1 GPR15LG ZNFX1 ZNF410 ZNF799 ZNF692 ZSCAN29 SLC2A3 SERGEF PLEKHG4 YJU2B ZNF469 ZNRF1 ZSCAN5B MATK ZMYM4 ZNF428 RNLS SLC30A10 MYO5A ZUP1 ZNF467 SSB UPK1A ZNF503 ZYX ZWINT YBX3 PLA2G12A LMO1 ZNF688 ZNF281 ZDHHC20 ZYG11B VDR ZNF682 CD82 ZNF706 ZSCAN21 ZNF708 HADHB RAD51C ZNF629 ZRSR2 ZNF652 LYSMD4 VPS51

Column: CAS-116-3016-s003.xlsx-GSEA_hemato_stem_gmt-Unnamed_202
Genes (18): CD84 MACROD1 VASN PLPP1 ETV2 SLC4A1 MYOM1 LPGAT1 MCAT SLC38A5 HARBI1 VNN1 SZRD1 RBFOX3 GPR62 PLA2G4A SERPINA1 RPL36

Column: CAS-116-3016-s003.xlsx-GSEA_hemato_stem_gmt-Unnamed_203
Genes (17): CDC123 GPRASP2 ZAN HAVCR1 PLPP3 SLC38A9 EXTL3 RBMS1 MACROH2A1 SHCBP1 TAC3 MCM10 NABP1 SLFN5 PLAGL1 LRP12 XIRP1

Column: CAS-116-3016-s003.xlsx-GSEA_hemato_stem_gmt-Unnamed_204
Genes (17): SLC39A8 MCM2 TBC1D5 RPS21 HAX1 PLCB1 LTB4R GPX5 SIRPA ZBTB20 FADS1 PLXNA2 MANBA NAGLU CDC16 SNCA RELCH

Column: CAS-116-3016-s003.xlsx-GSEA_hemato_stem_gmt-Unnamed_205
Genes (16): NAIP TCF4 MANF CDC23 PLXND1 PLCB4 FANCM SLC41A3 LYZL2 RFFL MCM3 ZBTB39 SLC11A1 SNTB2 HBS1L GRP

Column: CAS-116-3016-s003.xlsx-GSEA_hemato_stem_gmt-Unnamed_206
Genes (17): SLC15A3 MAP1A RHAG ZDHHC17 GSTK1 NBEAL1 SPON2 MAN1C1 MCM4 FASTK HCFC2 CDC27 PLEKHA5 RRAGD TFAP2A PMP22 SLC46A3

Column: CAS-116-3016-s003.xlsx-GSEA_hemato_stem_gmt-Unnamed_207
Genes (16): GSTM1 SLC6A20 FBLN1 RHD CDC37 HCK TGM4 PMVK SLC16A6 PLS3 MARS2 RRAS STK17A MCM5 MAP3K15 ZFP1

Column: CAS-116-3016-s003.xlsx-GSEA_hemato_stem_gmt-Unnamed_208
Genes (17): FBXW2 PODXL PM20D2 GTF3C6 TIMM17A MCM6 SLC22A4 MCEE RRAS2 SLC7A7 MAST4 RIOK3 STX11 NCAM2 CDC42BPA HCST ZFP92

Column: CAS-116-3016-s003.xlsx-GSEA_hemato_stem_gmt-Unnamed_209
Genes (17): GUCA1B MCM7 ZKSCAN1 SLC6A6 CDC42EP3 SULF2 RMC1 NCF2 MCM3 MCTP1 POGLUT2 POPDC3 RRN3 SLFN12L FCGR1A HDC TIPARP

Column: CAS-116-3016-s003.xlsx-GSEA_hemato_stem_gmt-Unnamed_210
Genes (17): ZKSCAN2 MCM8 RSRP1 GULP1 MCUB MCMBP SMIM1 RNASE3 NCF4 PORCN POGZ SMC1A FDFT1 TENM1 TIPIN CDC5L HECTD3

Column: CAS-116-3016-s003.xlsx-GSEA_hemato_stem_gmt-Unnamed_211
Genes (17): ZMYM6 GZMH HECTD4 TENT5C TNF RNF141 POSTN MDGA1 MDH1 FEM1A CDC7 NEU1 SMC2 PON2 MELK SORBS1 RWDD1

Column: CAS-116-3016-s003.xlsx-GSEA_hemato_stem_gmt-Unnamed_212
Genes (17): NFKB2 HLA-DMB PPP1R13B TNFAIP3 S100P RNF167 MIF PPM1H MED14 MEFV FGF18 SPHK1 CDH1 SPATA6 ZMYND11 TESC HDHD5

Column: CAS-116-3016-s003.xlsx-GSEA_hemato_stem_gmt-Unnamed_213
Genes (16): MFNG CDK2 HEPHL1 PRDM11 HM13 TNFAIP6 PRKAR1B ZNF260 STX11 FGFR1 METTL16 S100PBP RNF19A NKG7 SPIRE1 TFDP1

Column: CAS-116-3016-s003.xlsx-GSEA_hemato_stem_gmt-Unnamed_214
Genes (17): PRDM16 SAFB HMBS HES2 PRKD1 FGGY SQOR SLC68A1 SACM1L TGFBI TEP1 NLRC4 ZNF268 MOB3A TOR1AIP2 SLC60A1 CDK2AP1

Column: CAS-116-3016-s003.xlsx-GSEA_hemato_stem_gmt-Unnamed_215
Genes (17): PRDX4 HNRNPLL PRRG1 ZNF354A FHOD3 MGAT2 MOCS3 HIC1 NPC1 TAC3 TREM1 SCD SCN9A TGFBR3 TEX14 MGAM CDK7

Column: CAS-116-3016-s003.xlsx-GSEA_hemato_stem_gmt-Unnamed_216
Genes (17): THBS1 NPIPB7 THOC5 CDK8 MGAT5 HIC2 FIGNL1 MGST2 PREX2 TRIB1 PRUNE2 SCRN3 TARS3 MRPS12 ZNF467 HP SERPINF1

Column: CAS-116-3016-s003.xlsx-GSEA_hemato_stem_gmt-Unnamed_217
Genes (15): CDYL ZNF784 THEMIS TLR2 MISP MRTO4 SET PTN HINT2 FKBP9 TEX264 SDCBP TUBA3C OMA1 HPF1

Column: CAS-116-3016-s003.xlsx-GSEA_hemato_stem_gmt-Unnamed_218
Genes (15): MSH2 HLA-A TMC5 MIS18BP1 ZRANB1 TMEM161A SERINC5 MOGAT2 CENPS SFSWAP PRMT5 PTPRF TFR2 FKBPL HPSE

Column: CAS-116-3016-s003.xlsx-GSEA_hemato_stem_gmt-Unnamed_219
Genes (16): SERTAD2 ORMDL1 TMEM53 TINAGL1 MLEC TNFAIP3 MSH6 HMGA2 PROM1 HSD11B1 SIGLEC6 USP46 PTX3 CEP70 FNTA MS4A3

Column: CAS-116-3016-s003.xlsx-GSEA_hemato_stem_gmt-Unnamed_220
Genes (16): PXMP4 HSPBAP1 MMD FOXG1 SIK2 TKTL1 CERS2 HMGN5 TNFAIP6 PRXL2A MSMO1 OTULINL TOB1 VPS37B MSANTD3 SERTAD3

Column: CAS-116-3016-s003.xlsx-GSEA_hemato_stem_gmt-Unnamed_221
Genes (16): SLC16A3 MRPL44 PSMB5 MSN TRABD2A HSPH1 FOXRED1 PXYLP1 TNS1 CETN2 MTA3 P2RX4 HMOX2 SGO2 YRDC TLCD4

Column: CAS-116-3016-s003.xlsx-GSEA_hemato_stem_gmt-Unnamed_222
Genes (16): SH3TC2 TMEM72 PYGO1 HVCN1 SLC2A3 MTF2 TRAT1 MTBP HNRNPU FRYL ZC3H12A PAFAH2 PSMG1 TOP2A MRPL45 CETN3

Column: CAS-116-3016-s003.xlsx-GSEA_hemato_stem_gmt-Unnamed_223
Genes (15): PAN2 MRPS12 SLC11A1 TPI1 SLC50A1 ZFP36 CFDP1 PWWP3A RAB3IL1 MYCT1 FUS TNS1 HOXA4 MYBL2 ICAM4

Column: CAS-116-3016-s003.xlsx-GSEA_hemato_stem_gmt-Unnamed_224
Genes (15): MRPS26 SLC16A1 PAPSS1 ZFP36L1 MYC TRAK2 RAC3 CFH IDH1 FXYD3 NCOR2 HOXA6 MYO7A PXDN SLC6A8

Column: CAS-116-3016-s003.xlsx-GSEA_hemato_stem_gmt-Unnamed_225
Genes (15): CFLAR MRPS27 SLC1A5 PAQR8 QSER1 FYTTD1 SMG7 NASP HOXA9 TRIM10 NALCN IFI30 TUBB1 ZWILCH RALGAPA1

Column: CAS-116-3016-s003.xlsx-GSEA_hemato_stem_gmt-Unnamed_226
Genes (15): HP1BP3 IFRD2 PARP10 FZD3 NCAPD3 RAB34 CGGBP1 TUBB2A SLC22A23 RASSF2 MRPS30 TRIM17 TUBB2B NAV2 SNX10

Column: CAS-116-3016-s003.xlsx-GSEA_hemato_stem_gmt-Unnamed_227
Genes (15): CHD1L NCF2 TRIM2 IGLL1 HS1BP3 SLC25A37 TXNIP TYMP PARP9 RB1CC1 G3BP1 RAVER2 SNX19 NCAPG MTMR4

Column: CAS-116-3016-s003.xlsx-GSEA_hemato_stem_gmt-Unnamed_228
Genes (15): HSD3B7 TYMS TYROBP NCF4 CHERP MTMR7 SOCS1 IL13RA1 TSPAN15 SLC25A38 NCF1 PCNX1 GAB2 RBM10 RBPMS2

Column: CAS-116-3016-s003.xlsx-GSEA_hemato_stem_gmt-Unnamed_229
Genes (15): HSPA1L IL33R TSPAN33 RBPMS MTRF1 NEK6 GABPB1 SLC25A44 RGS4 CHIC2 PDE1B UPP1 UBE3B SOS2 NCS1

Column: CAS-116-3016-s003.xlsx-GSEA_hemato_stem_gmt-Unnamed_230
Genes (15): VCAN MYB GALR3 INSIG2 CHP1 NDRG1 RHOBTB1 HSPA4 PHF21A SLC30A10 USP46 SP140 RCN1 NEMP1 TSPAN8

Column: CAS-116-3016-s003.xlsx-GSEA_hemato_stem_gmt-Unnamed_231
Genes (15): SPEN PIK3R3 UTP25 NIM1K VSIG1 GAR1 NAA60 SLC40A1 RNF150 CHPT1 INTS4 NHERF1 TSPO2 HTR2A RDX

Column: CAS-116-3016-s003.xlsx-GSEA_hemato_stem_gmt-Unnamed_232
Genes (15): SPP1 SLC4A1 XCL1 NHP2 HUWE1 CHST2 IPCEF1 DRC4 NAXD ROR2 TTC39A NKG7 PIP4P2 VAMP1 RHOBTB1

Column: CAS-116-3016-s003.xlsx-GSEA_hemato_stem_gmt-Unnamed_233
Genes (15): SLC66A2 VCAN IFI16 PIP5K1A NOSTRIN NUCLEOLIN GAST RORB SRSF6 IPMK TUBA8 NIP7 XK CISH RPS15A

Column: CAS-116-3016-s003.xlsx-GSEA_hemato_stem_gmt-Unnamed_234
Genes (15): ZAP70 NOTCH3 RUNX2 NFKBIE IFT22 NLRP3 GBF1 CITED2 SLC66A3 RPS6KA6 ST8SIA4 PITPNC1 IRF8 UBAC1 VDR

Column: CAS-116-3016-s003.xlsx-GSEA_hemato_stem_gmt-Unnamed_235
Genes (15): RUVBL2 ZER1 PLD1 NKG7 ITGA1 VSIG4 UBLCP1 CKB IFT46 SLC7A8 STC2 NPL RSPO2 NOL6 GDPD3

Column: CAS-116-3016-s003.xlsx-GSEA_hemato_stem_gmt-Unnamed_236
Genes (15): RXYLT1 IFT56 RTKN2 ITPA TBL1XR1 NOP16 CLC SLFN12L ZFP36L1 PLD3 ZFY VAMP1 GFRA1 NLN NR1H3

Column: CAS-116-3016-s003.xlsx-GSEA_hemato_stem_gmt-Unnamed_237
Genes (14): GHRHR NUDT5 TESK1 IGF2BP1 RTN4RL1 NRG1 NME2 WDSUB1 CLDND1 PLSCR1 SLK KATNB1 SAMD13 ZNF589

Column: CAS-116-3016-s003.xlsx-GSEA_hemato_stem_gmt-Unnamed_238
Genes (13): ZWINT GIPC1 SCD SMIM5 NOLC1 CLEC2B PLXDC2 IL11RA THBS1 NUF2 RTP4 KATNBL1 NRG4

Column: CAS-116-3016-s003.xlsx-GSEA_hemato_stem_gmt-Unnamed_239
Genes (12): ORC6 SCHIP1 KCNJ2 WRN CLIC2 NPEPL1 GIPC2 S100A16 IL12RB1 THNSL1 OLR1 SMOX

Column: CAS-116-3016-s003.xlsx-GSEA_hemato_stem_gmt-Unnamed_240
Genes (13): SCN3A PRCP NRBF2 TLK1 SNCA ILDR2 GJA5 S1PR1 PAIP2 OR2A14 YAE1 CLIC4 KCNQ3

Column: CAS-116-3016-s003.xlsx-GSEA_hemato_stem_gmt-Unnamed_241
Genes (12): YPEL4 GLB1 SNX13 SCN1B KCTD14 TM6SF1 IMPDH2 CLNS1A SCN9A PALS2 NRROS PRDM1

Column: CAS-116-3016-s003.xlsx-GSEA_hemato_stem_gmt-Unnamed_242
Genes (13): KCTD7 GLB1L CLPTM1 TMEM156 SDC3 SCRN1 ZBTB46 INO80E P2RX7 SOWAHA PBK NUMBL PRKAR2B

Column: CAS-116-3016-s003.xlsx-GSEA_hemato_stem_gmt-Unnamed_243
Genes (12): PDCD4 SELENOP PRKCB P2RY14 INSR ZFP36L1 TMEM45A CLPX GLO1 SPDL1 NUP42 KIF1B

Column: CAS-116-3016-s003.xlsx-GSEA_hemato_stem_gmt-Unnamed_244
Genes (13): PROS1 SELP ZG16 PDGFA SERPING1 NUP62 GLTP CMAS PAM KLF1 SPECC1 INTS12 TMOD3

Column: CAS-116-3016-s003.xlsx-GSEA_hemato_stem_gmt-Unnamed_245
Genes (13): TMPO CMPK1 ZNF316 SEMA3F KLHDC2 PDK1 GNA13 IPO4 PARD3B SPTA1 PSAP NXPH4 SETD9

Column: CAS-116-3016-s003.xlsx-GSEA_hemato_stem_gmt-Unnamed_246
Genes (13): KLHL32 ZNF703 CNBP SPTB SGK3 PSTPIP2 TNS1 SERPINB1 PELI2 GNAS PARP8 OBI1 IRAK1

Column: CAS-116-3016-s003.xlsx-GSEA_hemato_stem_gmt-Unnamed_247
Genes (13): SH3BP4 CNIH1 PDE2A GNGT2 KPNA1 ZNF821 PTPN22 TOMM22 ODF2L IRF2BPL SRI SERPINB6 PFKP

Column: CAS-116-3016-s003.xlsx-GSEA_hemato_stem_gmt-Unnamed_248
Genes (12): TPI1 L3MBTL2 ISLR2 PELI2 ST3GAL5 SH3RF1 GOLT1B SERPINF1 CNOT7 OGFOD3 PTPRC PHLDA1

Column: CAS-116-3016-s003.xlsx-GSEA_hemato_stem_gmt-Unnamed_249
Genes (12): LAMTOR3 PUS10 GOSR2 PIGW ITGA6 PGAM1 ST3GAL6 OGFR TPR CNOT8 SFRP2 SHANK3
